Paper: PMC6864073
Source: Rummagene, which extracts columns of genes from supplementary tables. Genes are given as human symbols even where the study used another organism, and not in the table's order.

Column: 41598_2019_52000_MOESM3_ESM.xlsx-Sheet1-Unnamed_7
Caption: the ClinVar database, would be poorly covered and may not be identified (Supplementary Table **S3**)  Supplementary Table S3
Genes (24): ADAMTS7, BAX, CHEK2, GRIN1, HMGB1, LHB, LOXL1, MAP1LC3B, MCC, NF1, NOTCH2, NOTCH3, NPM1, PBRM1, PMS2, PRB3, PTPN11, RASA4, RB1, SMAD4, SPANXN2, TERT, UBR4, ZNF717

Column: 41598_2019_52000_MOESM2_ESM.xlsx-Sheet1-Unnamed_5
Caption: 555 expected mutations of various types across 53 genes (Supplementary Fig. S1, Supplementary Table **S2**)  Supplementary Table S2
Genes (53): ABL1, AKT1, ALK, APC, ATM, BRAF, CDH1, CDKN2A, CSF1R, CTNNB1, EGFR, ERBB2, ERBB4, EZH2, FBXW7, FGFR1, FGFR2, FGFR3, FLT3, FOXL2, GNA11, GNAQ, GNAS, HNF1A, HRAS, IDH1, IDH2, JAK2, JAK3, KDR, KIT, KRAS, MAP2K1, MET, MLH1, MPL, MSH6, NOTCH1, NPM1, NRAS, PDGFRA, PIK3CA, PTEN, PTPN11, RB1, RET, SMAD4, SMARCB1, SMO, SRC, STK11, TP53, VHL

Column: 41598_2019_Article_52000.nxml--Gene
Caption: 4**2**  Detection of kConFab variantsMSH2BARD1FANCCPTENATMBRCA2BLMPALB2TP53BRCA1CHEK2
Genes (11): ATM, BARD1, BLM, BRCA1, BRCA2, CHEK2, FANCC, MSH2, PALB2, PTEN, TP53

Column: 41598_2019_Article_52000.nxml--Gene_mutation
Caption: 4**2**  Detection of kConFab variantsMSH2BARD1FANCCPTENATMBRCA2BLMPALB2TP53BRCA1CHEK2
Genes (6): BRAF, EGFR, KIT, KRAS, NRAS, PIK3CA
